Source: Rummagene, which extracts columns of genes from supplementary tables. Genes are given as human symbols even where the study used another organism, and not in the table's order.

Genes (9): BAX HPRT1 KLF4 LATS2 LIN28A MYC NANOG SOX2 TP53
Column: 1471-2199-12-37.nxml--Gene
Caption: Next, we examined whether the transcripts studied contains the known DND**1**  Transcripts with potential DND1 binding sequencesP27 (CDKN1B)HPRT1OCT4 (POU5F1)SOX2NANOGLIN28KLF4MYCTP53LATS2BAXBCLX (BCL2L1)

Paper: PMC3167746
